Source: Rummagene, which extracts columns of genes from supplementary tables. Genes are given as human symbols even where the study used another organism, and not in the table's order.

Genes (8): SOX10, KCNQ1, COL2A1, PAX3, COL1A1, OPA1, SLC26A4, CHD7
Column: 41598_2019_Article_47141.nxml--Genetic_diagnosis
Caption: syndrome, and identified the causative heterozygous variants in 18 probands (diagnostic rate 78%). Table **4**  Genetic diagnosis results and clinical features of Waardenburg syndrome patients and family membersRt.earWS1WS2Unclassifiable (WS1 or WS2)WS4

Genes (5): PAX3, SOX1, EDNRB, MITF, SOX10
Column: 41598_2019_Article_47141.nxml--Nucleotidechange

Genes (6): COL1A1, KCNQ1, COL11A2, OPA1, COL11A1, COL2A1
Column: 41598_2019_Article_47141.nxml--Nucleotide_change

Paper: PMC6700179
